Paper: PMC7726779
Source: Rummagene, which extracts columns of genes from supplementary tables. Genes are given as human symbols even where the study used another organism, and not in the table's order.

Column: EMBR-21-e49183-s004.xlsx-Sheet1-Table_EV3_related_to_Figures_1-6
Caption: to synthesize cDNA (iScript, Bio‐Rad). PCR primer pairs were purchased from Integrated DNA Technologies (**Table EV3**)  Table EV3  Click here for additional data file
Genes (12): BRCA1 ERN1 ATF6 GAPDH FANCL FANCF DDIT3 BRCA2 FANCC FANCA BRIP1 EIF2A

Column: EMBR-21-e49183-s002.xlsx-Sheet1-Table_EV1
Caption: one inducer of autophagy, and 83 were common to all three (Fig 1J and **Table EV1**)  Table EV1  Click here for additional data file
Genes (82): SMC4 COL12A1 KIF4A KIF15 PAICS RABL3 CENPF PARPBP POGLUT3 WDHD1 MIS18BP1 EXOSC3 C18orf54 SLC39A8 TSEN2 KIF11 ASPM POLD3 APOBEC3C ZNF782 BRCA1 CKAP2 COBL ENTPD1 BCHE DTL TRAF5 AURKA GPD2 GINS2 ORC1 METTL3 CDCA7 TTC14 KIF20A MKI67 CCDC14 SKA3 CHURC1 CLSPN DNA2 NCAPD2 ANLN DSCC1 RRM1 CHRNA5 CCNB1 FAM111B CDC20 ARV1 FANCB DLGAP5 RBM12 PNISR IL13RA1 DHFR XRCC2 PIEZO2 CDC7 SGO2 CHRAC1 TOP2A TICRR FOXM1 HELLS PRR11 BRIP1 CDC45 NUSAP1 RFC4 SNRPA BUB1B TTF2 ZNF605 EFEMP1 TCHP KNL1 SMC2 TPM1 KIF23 COA4 SECISBP2

Column: EMBR-21-e49183-s003.xlsx-Sheet1-Table_EV2_related_to_Figure_3
Caption: 195 virophagy‐related genes are significantly downregulated in hNSCs by ZIKV infection (Fig 3A and **Table EV2**)  Table EV2  Click here for additional data file
Genes (23): BLOC1S1 DUSP22 LENG9 HSF2BP NTN4 SNRPF MYLK HAPLN1 SNRPB SLC37A4 GMIP SLC25A19 LSM4 PLOD2 SNRPD1 CHAF1B NAGA RFWD3 ADAMTS7 IL13RA1 C5 FANCL FANCC
